Paper: PMC8247482
Gene lists read by software from the paper's tables and supplementary files (Rummagene). Names were converted to human gene symbols, whatever the organism studied; row order is not kept.

Column: Table_1.xlsx-Supplementary_Material-Table_S3-Table_S3_PH_hypothesis_test_p-value_of_IRGs
Caption: Click here for additional data file
Genes (798): A2M, ABCC4, ACO1, ACTG1, ACVR1B, ACVR2A, ACVR2B, ACVRL1, ADAR, ADCYAP1R1, ADIPOR1, ADIPOR2, ADM, ADM2, ADRM1, AEN, AGER, AGT, AHNAK, AKT1, AKT2, AKT3, ANGPTL1, ANGPTL2, ANGPTL4, ANXA6, AP3B1, APLN, APLNR, APOBEC3A, APOBEC3C, APOBEC3F, APOBEC3G, APOBEC3H, APOD, APOM, AQP9, AR, ARAF, AREG, ARG2, ARRB1, ARTN, AVPR1A, AVPR2, AZGP1, B2M, BCL10, BCL3, BECN1, BID, BIRC5, BLNK, BMP1, BMP4, BMP6, BMP7, BMP8A, BMP8B, BMPR1A, BMPR1B, BMPR2, BPHL, BRAF, BRD8, BST2, BTC, BTK, C3, C3AR1, C5, C5AR1, C8G, CACYBP, CALCRL, CALR, CANX, CARD11, CASP3, CAT, CBL, CBLB, CBLC, CCL11, CCL13, CCL18, CCL19, CCL2, CCL20, CCL21, CCL25, CCL28, CCL3, CCL3L1, CCL3L3, CCL4, CCL4L1, CCL4L2, CCL5, CCL7, CCL8, CCR1, CCR5, CCR7, CCRL2, CD14, CD1D, CD209, CD22, CD247, CD320, CD3D, CD3E, CD3G, CD4, CD40, CD48, CD72, CD74, CD79A, CD79B, CD81, CD86, CD8A, CD8B, CDC42, CDH1, CDK4, CHUK, CIITA, CKLF, CLCF1, CLDN4, CLEC11A, CMKLR1, CMTM1, CMTM3, CMTM4, CMTM6, CMTM7, CMTM8, CNTFR, COLEC12, CRABP1, CRABP2, CREB1, CRIM1, CRLF1, CRLF3, CSF1, CSF1R, CSF2RA, CSF2RB, CSF3R, CSK, CSPG5, CSRP1, CTF1, CTSB, CTSS, CX3CL1, CX3CR1, CXCL1, CXCL10, CXCL11, CXCL12, CXCL13, CXCL14, CXCL16, CXCL17, CXCL2, CXCL3, CXCL5, CXCL6, CXCL9, CXCR3, CXCR4, CXCR6, CYBB, CYLD, DAXX, DCK, DDX17, DEFB1, DEFB126, DES, DHX58, DLL4, DUOX1, EBI3, ECD, EDN1, EDN2, EDNRA, EDNRB, EED, EGFR, EIF2AK2, ELAVL1, ELN, ENG, EPOR, ERAP1, ERAP2, ESM1, ESR1, ESRRA, F2R, F2RL1, FABP3, FABP5, FABP6, FAM3B, FAM3C, FAS, FCER1G, FCGR2B, FCGR3A, FCGRT, FGF12, FGF18, FGF9, FGFR1, FGFR2, FGFR3, FGFR4, FGFRL1, FGR, FIGNL2, FLT1, FLT3LG, FLT4, FOS, FPR1, FURIN, FYN, GAL, GBP2, GDF11, GDF15, GMFB, GMFG, GNAI1, GNLY, GPI, GRB2, GRN, GSK3B, GZMB, HAMP, HBEGF, HCK, HCST, HDAC1, HDGF, HFE, HLA-A, HLA-B, HLA-C, HLA-DMA, HLA-DMB, HLA-DOA, HLA-DOB, HLA-DPA1, HLA-DPB1, HLA-DQA1, HLA-DQA2, HLA-DQB1, HLA-DRA, HLA-DRB1, HLA-DRB5, HLA-E, HLA-F, HLA-G, HMGB1, HMOX1, HRAS, HSP90AA1, HSP90AB1, HSPA1A, HSPA1B, HSPA1L, HSPA2, HSPA4, HSPA5, HSPA6, HSPA8, HTR3A, ICAM1, ICAM2, IDO1, IFI30, IFIH1, IFITM1, IFNAR1, IFNAR2, IFNGR1, IFNGR2, IGF1, IGF1R, IGF2, IGF2R, IKBKB, IKBKE, IKBKG, IL10, IL10RA, IL10RB, IL11, IL11RA, IL12A, IL12RB1, IL13RA1, IL15, IL15RA, IL16, IL17D, IL17RA, IL17RB, IL17RC, IL17RD, IL17RE, IL18, IL18R1, IL1B, IL1R1, IL1R2, IL1RAP, IL1RN, IL20RA, IL20RB, IL22RA1, IL23A, IL27RA, IL2RA, IL2RB, IL2RG, IL32, IL33, IL34, IL36R, IL3RA, IL4R, IL6, IL6R, IL6ST, IL7R, ILK, INHA, INHBA, INHBB, INPP5D, INSL3, INSR, IREB2, IRF1, IRF3, IRF5, IRF7, IRF9, ISG15, ISG20, ISG20L2, ITGAL, ITGAV, ITGB2, JAG1, JAG2, JAK1, JAK2, JUN, JUND, KCNH2, KDR, KITLG, KRAS, LANCL1, LCK, LCN12, LCN2, LCP2, LEPR, LGMN, LGR4, LGR5, LGR6, LIF, LIFR, LILRB3, LIMS1, LMBR1, LMBR1L, LRP1, LRSAM1, LTB, LTB4R, LTBP1, LTBP2, LTBP3, LTBP4, LTBR, LTF, LYN, LYZ, MALT1, MAP2K1, MAP2K2, MAP3K14, MAP3K8, MAPK1, MAPK14, MAPK3, MAPK8, MARCO, MAVS, MC1R, MDK, MET, MICA, MICB, MIF, MMP12, MMP9, MR1, MSR1, MX1, MX2, NAMPT, NCK1, NCK2, NDP, NDRG1, NEDD4, NENF, NEO1, NFAT5, NFATC1, NFATC2, NFATC3, NFATC4, NFKB1, NFKBIA, NFKBIB, NFKBIE, NFKBIZ, NFYA, NFYB, NFYC, NGF, NGFR, NLRX1, NMB, NOD1, NOD2, NOX4, NPR1, NPR3, NR1D1, NR1D2, NR1H2, NR1H3, NR2C1, NR2C2, NR2F1, NR2F2, NR2F6, NR3C1, NR3C2, NR4A1, NR4A2, NR5A1, NR6A1, NRAS, NRG2, NRG4, NRP1, NRP2, NRTN, NTF3, NTF4, NTS, NUDT6, OAS1, OASL, OBP2A, OBP2B, OGFR, OGN, OLR1, OPRL1, OSGIN1, OSM, OSMR, OXTR, PAEP, PAK1, PAK2, PAK4, PDCD1, PDF, PDGFA, PDGFB, PDGFC, PDGFD, PDGFRA, PDGFRB, PDGFRL, PDIA2, PDIA3, PDK1, PGF, PGRMC2, PI3, PIK3CA, PIK3CB, PIK3CD, PIK3CG, PIK3R1, PIK3R2, PIK3R3, PIK3R5, PLA2G2A, PLAU, PLAUR, PLCG1, PLCG2, PLSCR1, PLTP, PLXNA1, PLXNA2, PLXNA3, PLXNB1, PLXNB2, PLXNC1, PLXND1, PML, PNOC, POMC, PPARA, PPARD, PPARG, PPIA, PPP3CA, PPP3CB, PPP3CC, PPP3R1, PPP4C, PRDX1, PRDX2, PRF1, PRKCA, PRKCB, PRKCQ, PROCR, PSMB8, PSMC1, PSMC2, PSMC3, PSMC4, PSMC5, PSMC6, PSMD1, PSMD10, PSMD11, PSMD13, PSMD14, PSMD2, PSMD3, PSMD4, PSMD5, PSMD6, PSMD7, PSMD8, PSME1, PSME2, PSME3, PSPN, PTAFR, PTGDS, PTGER1, PTGER2, PTGER3, PTGER4, PTGS2, PTH2R, PTK2, PTK2B, PTN, PTPN11, PTPN6, PTPRC, PTX3, RABEP1, RABEP2, RAC1, RAC2, RAC3, RAF1, RARA, RARB, RARG, RASGRP1, RASGRP3, RBP1, RBP4, RBP5, RBP7, RELA, RELB, RFX5, RFXANK, RFXAP, RHOA, RIGI, RLN1, RLN2, RNASE2, RNASEL, ROBO1, ROBO3, RORA, RORC, RSAD2, RXRA, RXRB, S100A1, S100A10, S100A11, S100A13, S100A14, S100A16, S100A2, S100A3, S100A5, S100A6, S100A7, S100A8, S100A9, S100B, S1PR1, S1PR2, SAA1, SAA2, SBDS, SCG2, SCGB3A1, SCT, SDC1, SDC2, SDC3, SDC4, SECTM1, SEMA3A, SEMA3B, SEMA3C, SEMA3E, SEMA3F, SEMA3G, SEMA4A, SEMA4B, SEMA4C, SEMA4D, SEMA4F, SEMA4G, SEMA5A, SEMA5B, SEMA6A, SEMA6B, SEMA6C, SEMA6D, SEMA7A, SFTPD, SH3BP2, SHC1, SHC2, SKIC2, SLC11A1, SLC22A17, SLC29A3, SLC40A1, SLIT2, SLPI, SOCS1, SOCS3, SOD1, SORT1, SOS1, SOS2, SP1, SPINK5, SPP1, SRC, SST, STAT1, STAT3, STC1, STC2, STING1, SYK, SYTL1, TANK, TAP1, TAP2, TAPBP, TAPBPL, TBK1, TCF7L2, TEC, TEK, TFR2, TFRC, TGFA, TGFB1, TGFB2, TGFB3, TGFBR1, TGFBR2, TGFBR3, THBS1, THRA, THRB, TIE1, TINAGL1, TK2, TLR1, TLR2, TLR3, TLR4, TLR7, TMPRSS6, TMSB10, TMSB15A, TMSB4X, TNC, TNF, TNFAIP3, TNFRSF10A, TNFRSF10B, TNFRSF10C, TNFRSF10D, TNFRSF11A, TNFRSF11B, TNFRSF12A, TNFRSF13C, TNFRSF14, TNFRSF18, TNFRSF19, TNFRSF1A, TNFRSF1B, TNFRSF21, TNFRSF25, TNFRSF4, TNFRSF8, TNFSF10, TNFSF12, TNFSF13, TNFSF13B, TNFSF14, TNFSF15, TNFSF4, TNFSF8, TNFSF9, TOR2A, TPM2, TPT1, TRAF3, TRIM22, TRIM27, TRIM5, TRPC4AP, TUBB3, TXK, TXLNA, TYK2, TYMP, TYROBP, UBR1, UBXN1, UCN, ULBP3, UNC93B1, VAV1, VAV2, VAV3, VCAM1, VDR, VEGFA, VEGFB, VEGFC, VIM, VIPR1, WFDC2, WNT5A, XCL1, XCL2, ZC3HAV1, ZC3HAV1L, ZYX

Column: DataSheet_1.docx-1-Gene
Caption: The statistical information of the preprocessed dataset is shown in **Table S1**  Click here for additional data file
Genes (61): ADIPOR2, ANGPTL2, ANGPTL4, C5AR1, CBLC, CCL28, CD14, CLDN4, CMTM3, CSF1R, CXCL10, CXCL11, CXCL12, CXCL9, CXCR4, DES, HDAC1, HLA-A, HLA-B, HLA-F, HSP90AA1, IGF2R, IL27RA, IL2RG, JUN, KRAS, LRP1, LTBP1, LTBP3, MAVS, MIF, NFKBIB, NR1D1, PAK2, PDGFRB, PI3, PLAUR, PLTP, PLXNA1, PLXNB2, PLXND1, PPP3CA, PSMB8, PSMC4, PSMD8, PSME2, PTN, RAF1, RARG, RELB, SBDS, SH3BP2, SPP1, STAT1, TAP1, TAP2, TGFBR2, THBS1, TNC, TNFRSF1B, TPT1

Column: DataSheet_1.docx-4-Gene
Caption: The statistical information of the preprocessed dataset is shown in **Table S1**  Click here for additional data file
Genes (9): BST2, CD274, CTSS, GAPDH, GBP4, IFITM1, PDCD1LG2, PSMB8, TNF

Column: DataSheet_1.docx-5-Hugo_Symbol
Caption: The statistical information of the preprocessed dataset is shown in **Table S1**  Click here for additional data file
Genes (8): BRCA2, CCT8L2, CDK12, MYH7, MYO3B, SLC6A20, SPTB, ZNF445
